Paper: PMC5367355
Gene lists read by software from the paper's tables and supplementary files (Rummagene). Names were converted to human gene symbols, whatever the organism studied; row order is not kept.

Column: or-37-04-2215.nxml--Gene
Caption: The annotations of somatic mutations observed in the present study, are summarized in **Table II**  List of non-synonymous somatic mutations and annotation of functional domains and molecular-targeted agentsERBB1 (EGFR)ERBB2ERBB3FGFR2C-FMS (CSF1R)FLT3NTRK2RETVEGFR1 (FLT1)VEGFR2 (KDR)VEGFR3 (FLT4)PDGFRAPDGFRBTIE1RASSF1MAP2PLCE1SHC1TP53PIK3CAPTENMTORSTK11
Genes (18): FGFR2 ERBB2 PLCE1 PTEN FLT3 NTRK2 STK11 RASSF1 RET PDGFRB SHC1 PDGFRA PIK3CA TP53 TIE1 ERBB3 MTOR MAP2
